Paper: PMC5896562 (part 63 of 67)
Gene lists read by software from the paper's tables and supplementary files (Rummagene). Names were converted to human gene symbols, whatever the organism studied; row order is not kept.

Column: NIHMS882515-supplement-Supp_Table_4.xlsx-GSEA_Genesets_Analyzed-Unnamed_327
Caption: to annotate differentially enriched biological pathways (Fig. 2b, c, Extended Data Fig. 4, and **Supplementary Table 4a–f**)
Genes (129): ABRACL, ACAT1, AHI1, ALG10, AMIGO1, AQP11, ATL1, ATP7A, B2M, BAZ1A, BCAT2, BLCAP, CALD1, CALR, CASP8, CDCA3, CDH13, CDK19, CNTNAP1, CORO2A, CRYZL1, CSRP1, CTBP1, CYB5R3, DCAF8, DCX, DDAH1, DENND5B, DIDO1, DLG1, DOCK4, DPP3, DPYSL3, EEIG1, ELP1, FAM117A, FAM171B, FBXL3, FEZ1, FOXD1, FOXK2, FUT8, GCH1, GCLC, GNRH1, GRN, H4C2, HDAC10, HDGF, HHAT, HSBP1, HSD17B10, HSD17B8, ICAM1, IFRD1, ING2, IP6K2, KAT6A, KDM8, KIF18A, KLF13, LAMTOR5, LIG3, LY96, MATN2, MED26, MEN1, MLLT6, MSRA, NFIC, NRXN1, NSD2, NSD3, NT5M, PCNA, PFKL, PHKA2, PIGC, PIM1, PKD2, PLEK2, PLIN2, POLD1, POLD4, POLR3C, PSEN1, PSMB8, PTCD3, RAD51, RPL27, RSRC2, S100A13, SAP18, SECISBP2L, SERPINE2, SESTD1, SHMT2, SKI, SLC25A20, SLC25A4, SLC2A3, SMAD3, SNRPB, SP100, SP110, SPAG5, SPG21, SRSF10, STAMBP, STAT1, STIL, TBC1D9, TBCB, TCF20, TCIRG1, TGFA, TM7SF2, TNFSF10, TRAM2, TUBA1A, UBA5, UBE2B, UBE2C, UST, WSB2, XPO5, ZCCHC7, ZFAND2A, ZNF561

Column: NIHMS882515-supplement-Supp_Table_4.xlsx-GSEA_Genesets_Analyzed-Unnamed_328
Caption: to annotate differentially enriched biological pathways (Fig. 2b, c, Extended Data Fig. 4, and **Supplementary Table 4a–f**)
Genes (129): ABITRAM, AK1, AKR1B1, ALG2, ATP23, AVEN, B4GALNT1, BIRC3, BMP8A, BUD31, C1orf50, C9orf85, CALM1, CBLB, CDT1, CHMP7, CHSY1, CITED2, CLN3, CPNE1, CPT2, CTBP2, DCPH1, DCTD, DPH5, DTL, ELL2, ELOVL5, ENO2, ERF, FKBP7, FOS, FTSJ1, FUT8, FYN, GMPS, GNPDA1, GOLGA1, GPR37, GPSM2, GSS, GYPC, H4C5, HACD3, HNRNPDL, IDNK, IFT38, IL23A, IPO8, ITGA7, KIZ, KMT2C, LDOC1, LZTS2, MACROD1, MAGI2, MAGT1, MCL1, MDFI, MDM2, MED27, MED4, MPP1, MRPL23, MTRF1, NCAM2, NCOA4, NDRG1, NELFA, NFS1, NOL3, NVL, OXCT1, PCMT1, PICALM, PLP1, PLPP3, PMEPA1, PMS1, POLA1, POLR3G, PPP1R11, PPP1R35, PPP1R3B, PPP2R5C, PRKCE, PSMB9, QSOX1, RAB21, RBFOX2, RBM12, RMND5A, RPL27, RPL39, S100A16, SAFB2, SATB1, SDCCAG8, SEC63, SERINC1, SH3TC1, SIK1, SLC12A4, SLC20A1, SLC25A5, SLC3A2, SLC7A1, SNW1, SRM, SRXN1, TAF7, TBC1D4, TBX2, TCAF2, TIMP2, TNIP1, TOP2A, TOR2A, TXN, UCK1, UHRF1, VWA5A, WFDC2, WFS1, XPA, YWHAE, ZDHHC17, ZMIZ1, ZNF654

Column: NIHMS882515-supplement-Supp_Table_4.xlsx-GSEA_Genesets_Analyzed-Unnamed_329
Caption: to annotate differentially enriched biological pathways (Fig. 2b, c, Extended Data Fig. 4, and **Supplementary Table 4a–f**)
Genes (131): ACTB, ACTG2, AKTIP, ALKBH7, ANAPC1, ANKRD46, ARHGAP10, ATP1B3, BIRC2, BRCA1, BRD2, BUB1B, CALM1, CANT1, CAV2, CDK18, CDK2AP1, COPS3, COX10, DCK, DEDD2, DIAPH1, DNAJC12, DSG2, DUSP15, EBNA1BP2, EDNRB, EHF, EIF4A3, ENOSF1, ERO1A, ETS2, EXOC5, EZR, FAM162A, FLAD1, GALNT2, GEM, GSR, GTF3C6, H4C13, HCFC1, HMGN5, HYCC1, IFI6, ILF2, IRF2, KCNC4, KLF12, LDAF1, LMBRD1, LY6E, MALT1, MAN2B1, MANBA, MAP3K14, MAP4K2, MARVELD1, MED7, MEN1, MFN2, MGAT5, MPP2, MPRIP, MSH6, MYADM, MYO6, NAGA, NF2, NISCH, NOL8, NR4A3, OBSL1, PAFAH1B1, PHF1, PIGA, PIGL, POU4F1, POU6F1, PRELID1, PRKCD, PSEN1, PSMA2, PTGR1, PYGL, RACGAP1, RAD51AP1, RBAK, RBBP4, RBP7, RPL29, RPL37, RPS15A, S100A1, S100A4, SAP30BP, SATB1, SCAMP2, SDHAF4, SEMA4D, SINHCAF, SLC10A3, SLC25A12, SLC25A36, SLC43A3, SLC7A2, SMIM8, SNAP23, SNRPD3, SPSB1, SRSF1, SSR1, STMN1, STT3B, TBX2, TET1, TMED10, TMEM150A, TNFRSF10B, TRIM28, TRO, TSC22D3, TYW5, UBE2N, UTP23, VDAC3, WDR26, ZBTB38, ZCCHC24, ZDHHC13, ZSWIM7

Column: NIHMS882515-supplement-Supp_Table_4.xlsx-GSEA_Genesets_Analyzed-Unnamed_330
Caption: to annotate differentially enriched biological pathways (Fig. 2b, c, Extended Data Fig. 4, and **Supplementary Table 4a–f**)
Genes (129): ABCB10, ADAM10, ADNP, ADSL, ARID5B, ARPC4, ASPH, ATP5PF, ATP9B, ATXN1, BIVM, BRMS1, C18orf54, C1QBP, C2CD5, CALR, CAMKK2, CBL, CCN1, CD2AP, CDK16, CKS2, CPS1, CREB3L2, CSTF2T, CTBP1, CXADR, CYP27B1, DAPK3, DDX3X, DHX8, DOP1B, DPF3, DST, DUSP2, ECHS1, ECT2, EIF3A, ELL, ELOB, ENDOG, ENO2, FAM89A, FERMT1, FKBP4, FOS, GADD45A, GGPS1, GRIA3, HCLS1, HDAC6, HSP90AA1, IRF4, ITM2C, ITPR1, KIF22, LTBR, LUM, MAD1L1, MAP3K3, MAPK8IP1, MATN2, MCM6, MCUR1, MORC3, MPP3, MRRF, MRTFB, MUTYH, NDRG2, NDUFS6, NF1, NLGN2, NME1, OSBPL3, PAM16, PARP14, PCYT2, PGM3, PILRB, PLCB1, PNMA2, PPIE, PRKAG2, PSEN2, PTGR2, PURA, QKI, RARG, RASL11B, RB1CC1, RDH14, RIF1, RNF34, RRAGA, RRP9, S100A6, SAMD9, SCAMP1, SEC23IP, SERPINE2, SGPL1, SHOC2, SLC24A1, SLC25A3, SLC7A1, SREBF2, STAT3, STX5, SUPT6H, TMEM160, TMEM237, TMEM70, TMEM9B, TMX3, TRIAP1, TSPAN9, TTYH1, UBE2I, UBTF, UCHL5, UFM1, UTP3, VAPB, XPC, ZBTB17, ZDHHC13, ZFAND2A, ZNF593

Column: NIHMS882515-supplement-Supp_Table_4.xlsx-GSEA_Genesets_Analyzed-Unnamed_331
Caption: to annotate differentially enriched biological pathways (Fig. 2b, c, Extended Data Fig. 4, and **Supplementary Table 4a–f**)
Genes (126): ABHD14A, ACAA2, ACSL1, ADAM17, ALX1, ARMCX1, ATP6V0A4, ATRIP, BAP1, BIK, BLZF1, BTG2, CAPNS1, CCDC102A, CCNH, CD164, CENPU, CHEK1, CRB3, CTBS, CYB5B, CYP1B1, CYP27B1, DCAF17, DFFA, DHX9, DNMT1, DST, EIF2AK3, EIF3B, EMILIN3, ETV5, FBN1, FIS1, GGH, GLCCI1, GMPR, GPX4, GPX8, H2AX, HERC5, HK2, HYAL3, ILF3, IRF2, IRF9, IRS1, KBTBD2, KIF15, KIN, KLF10, KLHL36, KNTC1, LAP3, LIPA, MAML1, MAP3K10, MEF2A, MICAL2, MPDU1, MYBL2, NAA16, NADK, NDUFB1, NDUFS8, NKAPD1, NOP2, NSMAF, NUDT3, NUDT5, PABPC4, PARP1, PCYT1B, PFKP, PHF21A, PIGZ, PINX1, PKIB, PLIN2, POLR1D, PRKCA, PRP4K, PRPF6, PRRX1, PTPRD, PTPRG, PYGO2, RABGGTB, RAMP1, RBFOX2, RFC2, RND3, RPL7, RRAGC, S100B, SATB2, SBNO1, SFRP1, SKAP2, SLC25A4, SLC39A6, SNX7, SPRED2, SQLE, SRI, SRM, SS18L2, ST13, STAT2, SUMO1, TFEB, TIMP1, TMEM43, TRA2B, TRIP6, TSPAN17, TUBB, TYK2, UBE2B, UBFD1, UBLCP1, UBQLN2, ULBP2, VAMP4, YPEL1, YWHAZ

Column: NIHMS882515-supplement-Supp_Table_4.xlsx-GSEA_Genesets_Analyzed-Unnamed_332
Caption: to annotate differentially enriched biological pathways (Fig. 2b, c, Extended Data Fig. 4, and **Supplementary Table 4a–f**)
Genes (122): ABT1, ACTB, AMIGO2, AP4M1, ATAD2, ATAD2B, ATF7IP, BIRC5, BTG2, C1D, C1orf122, CACFD1, CCDC127, CCNB1, CCND1, CGRRF1, CHKA, CNOT4, CPEB4, CRADD, CROCC, CSE1L, CTU1, CXCR4, DAGLB, DCK, DCTD, DIMT1, DNER, DPYSL5, EGLN3, EIF3C, ELP4, FAAP20, FABP5, FASTKD4, FOXO3, FXN, GADD45G, GAS1, GINS4, GMCL1, GOLGA2, GPX4, GRAMD2B, HIF1AN, HLA-DMA, IGFBP7, IL27RA, KAT2B, KCNK5, KDM4B, KLF9, KLHL8, LEF1, MDH1, MED1, MED20, MERTK, MRTFB, MYL6, NDUFAF1, NFATC3, NFIX, NINJ2, NR1D2, NR2F2, NT5DC2, OGDH, ORMDL3, PAM, PDCD1LG2, PGRMC1, PHKB, PIGY, PNISR, PNKP, POLR1G, POLR2B, POLR3C, POU4F1, PRKCI, PRKD1, PRNP, PSMA5, RAB27A, RBM14, RBM33, RECK, RPS20, SALL2, SCARB1, SCUBE1, SERBP1, SET, SGCE, SGPP1, SIAH2, SLC25A5, SLC6A9, SNX19, SOX21, STAU2, SUPT20H, SYNCRIP, TAPBP, TBL1XR1, TBPL1, TECPR2, THRAP3, TNPO3, TXNDC16, UBXN1, URGCP, VCL, WFDC1, WLS, YARS2, YWHAH, ZBTB17, ZFP36L2, ZNF385D

Column: NIHMS882515-supplement-Supp_Table_4.xlsx-GSEA_Genesets_Analyzed-Unnamed_333
Caption: to annotate differentially enriched biological pathways (Fig. 2b, c, Extended Data Fig. 4, and **Supplementary Table 4a–f**)
Genes (122): ACY1, ADSL, AKR7A2, ATP6V0A1, BAMBI, BID, BLVRB, BTAF1, CALM2, CCS, CD36, CD46, CHMP1A, CHRNA10, CIRSR, COL3A1, CPNE3, CSRP2, CUL3, CXADR, EIF3D, EIF4H, ELP3, EPS8, FBXL7, FBXO22, FERMT2, FOXK2, FZD7, G3BP2, GFPT2, GNA13, GPC2, GPR19, GSR, GULP1, H4C12, HIF1AN, HIPK2, HUWE1, IFI44, IVD, KDM3A, KLF4, KLF5, KPNA2, LDHA, LDLRAP1, MAPK13, MCM8, MIF, MINK1, MLF1, MRPL42, MRPL57, MRTFB, MTFR1L, NDRG4, NDUFB5, NDUFS7, NEMF, NOB1, NPM1, NQO1, NSRP1, NUF2, PADI2, PAK2, PBX3, PER2, PHGDH, PHYKPL, PIGV, PPP1R12A, PPP1R15A, PPP4R1, PRKCD, PRKDC, PSAP, PSEN1, RAB27A, RCAN1, RGS10, RHOG, RPL19, SCUBE2, SDHAF4, SELENBP1, SFXN3, SGCB, SH3RF1, SLC6A6, SLITRK1, SNRPA1, SPINT1, SPPL2B, SPRED1, SSH1, ST13, STAT3, STT3A, TCTA, TMEM14A, TOX4, TRIB2, TRIQK, TRMT6, TSNAX, TSPAN31, TUBB3, UBA3, UBE2C, UBE2N, UFD1, VAMP2, WAPL, WIPF1, ZFP36, ZNF276, ZNF324B, ZNF354A, ZNF532

Column: NIHMS882515-supplement-Supp_Table_4.xlsx-GSEA_Genesets_Analyzed-Unnamed_334
Caption: to annotate differentially enriched biological pathways (Fig. 2b, c, Extended Data Fig. 4, and **Supplementary Table 4a–f**)
Genes (124): ABCA8, ACTN1, ACTR3, ADAM19, ANP32A, ANP32B, ANXA6, ATXN7, BAG3, BAMBI, BTG1, CAP2, CCNG2, CCNH, CHM, CSNK1D, CUL1, CUL5, DHX9, DNAJC1, DPYSL3, DUSP9, EIF3F, EIF3L, ELP2, ELP4, ESPN, EVPL, EXOSC9, FXR1, FYN, GLG1, HIPK2, HLA-DMA, HNRNPL, HTT, IAH1, IGFBP4, IPO7, KGD4, KLHL21, LANCL1, LCAT, LETMD1, LGR5, LIMCH1, LMAN1, LSM5, LTN1, MAP1A, MAP9, MBNL1, MEF2A, MLF1, MROH1, MRPS12, MRPS18B, MTCH1, MTX1, MYBL1, NAA30, NCAPH2, NDUFAB1, NEDD4, NELFE, NELL2, NR6A1, NUCB2, NUDT4, OXA1L, P4HTM, PATL1, PDAP1, PDCD11, PDHX, PFKM, PGRMC2, PGS1, PIGU, PJA2, PLSCR1, PMEL, PNPLA8, PPP2R5E, PROS1, PSEN1, PSEN2, PSIP1, PSRC1, PTP4A2, PYCR1, RAD54L, RPL27, RPS21, RRBP1, SCAPER, SCARA3, SCUBE3, SKAP2, SLC25A4, SLC26A4, SLC9A6, SLIT2, SMO, SOCS7, SOD2, SSH2, ST13, ST3GAL5, ST6GALNAC6, STAT6, SYNGR1, TAF1D, TFG, TPI1, TRAF5, TRIO, TVP23B, UBA7, UBE2G1, UGCG, VCAN, VDR, ZNF827

Column: NIHMS882515-supplement-Supp_Table_4.xlsx-GSEA_Genesets_Analyzed-Unnamed_335
Caption: to annotate differentially enriched biological pathways (Fig. 2b, c, Extended Data Fig. 4, and **Supplementary Table 4a–f**)
Genes (119): ADAM17, ALDH3B1, ANKRD13A, ARF4, ARHGEF12, ATP6V1E1, ATP9A, ATXN10, AVEN, BRD3, BUD31, CALM3, CD74, CFL2, CHCHD2, CLDND1, CLN8, CLP1, CLSTN1, CMTR2, CNNM4, COL11A2, COPS6, DIMT1, DLG4, DNAJC9, DPYSL2, DRAM1, EEF1E1, EIF3G, ELP3, FASTKD1, FBXL3, FKBP1A, FOXK2, FUT4, GALNT3, GLO1, GOLPH3, GPR137B, GSTA4, HMGCS1, HNRNPC, HRAS, IFI16, KANK2, KATNB1, KRAS, LRATD2, LYRM2, LZTFL1, MAMLD1, MAP2K2, MARCKS, MDM2, MICU1, MRPS35, MYCBP2, NDUFB4, NGFR, NRG2, ODC1, P4HA2, PGAM5, PHYH, PIGT, PINK1, PIR, PLSCR1, PMAIP1, PRAF2, PRKCE, PSAT1, PTPN14, R3HDM1, RAD50, RB1, RBMX, RNF41, RPA3, RPSA, RUVBL2, SBF1, SCAP, SCARB1, SDHD, SFRP1, SFXN3, SLC19A1, SLC25A12, SLC31A1, SMARCA5, SMARCD1, SNRNP48, SNX7, SOCS5, SOX12, SRGN, SRSF1, STAT2, STIP1, SUGCT, SUMO1, SYNGR2, TAX1BP1, TBC1D31, TIMP1, TUBE1, UBXN4, UTP20, VDR, YTHDF2, YWHAZ, ZFP36L2, ZFP64, ZFYVE26, ZNF35, ZNF780B, ZNF800

Column: NIHMS882515-supplement-Supp_Table_4.xlsx-GSEA_Genesets_Analyzed-Unnamed_336
Caption: to annotate differentially enriched biological pathways (Fig. 2b, c, Extended Data Fig. 4, and **Supplementary Table 4a–f**)
Genes (117): ACAA1, ADD3, ALAS1, ANKH, ANXA2, ANXA2R, APOE, APOOL, AR, ATP5IF1, B3GAT1, BAZ2B, BLVRB, BMF, BORCS6, BYSL, CACNB2, CALR, CAP2, CBLB, CCSER2, CHD3, CHMP4B, CHST3, CKB, CLBA1, CLEC2D, COX6C, DAPK3, DHFR, DYNC1I2, EHBP1, EHF, EIF3H, ELP2, EPHX1, EPRS1, FAM120C, FAM219B, FEN1, FHL2, FKBP4, FLRT3, FOXC1, FUNDC2, GAL3ST1, GANAB, GKAP1, GLRX2, GNL2, GPAT4, GPC3, GRPEL1, HIPK3, HLA-C, IFRD2, IRF7, KIF3C, KPNA2, LIFR, LLGL1, LRRC4, LSM11, MAP1B, MAPK14, MDFIC, MEN1, MFAP2, MRS2, MRTFB, MTM1, NDUFC1, NOCT, NOP58, NTHL1, OAT, OFD1, OGG1, ORC2, PCMT1, PDE7A, PGK1, PKIB, PKM, PPIH, PPP2R3A, PREB, PRMT1, PRRC2C, PSMB8, PTPRE, RAB2B, RAD51, RBMS3, RND1, SAMD4A, SEMA4D, SET, SFRP2, SGCE, SLC25A32, ST6GAL1, TIMM8A, TK1, TMEM150A, TMEM45A, TNFAIP3, TOR3A, TUBA1B, TYW1, UACA, UAP1, UBN1, XBP1, ZIC1, ZNF318, ZNF697

Column: NIHMS882515-supplement-Supp_Table_4.xlsx-GSEA_Genesets_Analyzed-Unnamed_337
Caption: to annotate differentially enriched biological pathways (Fig. 2b, c, Extended Data Fig. 4, and **Supplementary Table 4a–f**)
Genes (120): ACTB, ACTR1B, ADRA1A, ANKRD6, ASAH1, ATP23, ATP5PB, AVPI1, BACE1, BAG4, BAX, BUD13, C1R, CACYBP, CD81, CEP120, CERCAM, CHST2, CLDN12, CLK2, CNOT7, DNAJB1, DYRK2, E2F1, EIF3I, ETV1, EVL, FASTKD4, FIS1, FOS, FZD7, GABRA2, GADD45A, GAN, GAS2L1, GCDH, GOSR1, GPC6, GSDME, GTF2B, H1-2, H2BC12, HADH, HEYL, HIPK2, HMGCL, HPRT1, HSPA8, IFNGR2, IFT57, ITGA4, KAZN, KCTD10, KPNA2, LANCL2, LEMD3, LONP1, LOXL2, LRIG1, LRRC59, MACROH2A1, MCFD2, MED6, MORF4L2, MRPS35, MYBL2, NDUFB8, NEK7, NME3, NRIP1, NSD2, NUCB1, OSBP2, PARL, PDLIM4, PFN2, PIGS, PKIB, PLK4, PPIF, PPP1R14B, PRKAA1, PTPRZ1, RABGAP1, RAF1, RBBP8, RBL1, RPA1, RPL36AL, RXRA, SERPINB8, SGCB, SH3GLB2, SHC1, SIPA1, SLC25A40, SLC39A10, SLC5A3, SLC7A11, SNX4, SOD3, SP100, SPC25, SPTLC2, SRGN, SRSF6, ST3GAL5, STRN3, TGFA, THBS1, THRAP3, TMEM245, TNK1, TPR, TPRKB, TROAP, UBE2H, UTP3, WSCD1, YWHAH

Column: NIHMS882515-supplement-Supp_Table_4.xlsx-GSEA_Genesets_Analyzed-Unnamed_338
Caption: to annotate differentially enriched biological pathways (Fig. 2b, c, Extended Data Fig. 4, and **Supplementary Table 4a–f**)
Genes (118): ABCA8, ACSL1, AMIGO1, ANAPC16, ANKRD33B, AP5Z1, ARPC5L, ATG4A, ATM, ATP11A, AXIN1, BCL2, BIK, BPTF, BRD3, CALCOCO2, CARHSP1, CBX1, CCNB2, CCNE1, CCNF, CDK17, CMIP, COL11A1, COL2A1, CYTH1, DENND1A, DIPK2A, DLST, DPYSL2, EIF3J, EP400, ERI2, FAM163A, FBL, FRAT2, FZD3, G3BP2, GPC1, GRHL1, HRK, ILF2, ING2, INHA, ITGAV, KIF4A, KRR1, LANCL1, LDB1, LYPD3, MDM2, MLLT1, MMAA, MND1, MOB2, MPC1, MPZL2, MRPL28, MSN, MSRB1, NAA16, NAMPT, NDUFAB1, NDUFV1, NFYC, NHP2, NUP93, OSTM1, PAFAH1B1, PARP12, PDE9A, PDGFRL, PDK4, PDLIM5, PIGA, PLLP, PNN, PRAG1, PRKD1, RAB27A, RAB9A, RER1, RFC5, RIOX2, RPS18, SAXO6, SCAP, SERTAD2, SFXN2, SH3BGRL3, SIRT1, SKAP2, SLC11A2, SLC25A12, SLC25A21, SLC2A3, SLC44A2, SMPD1, SNN, SNX5, SUPV3L1, TAF9B, TBC1D1, TECR, TGFB2, TGIF2, TLR2, TMEM214, TMF1, TOMM20, TP53INP2, TRIM11, TUBGCP6, TUG1, UCHL5, WEE1, YWHAZ, ZNF512B

Column: NIHMS882515-supplement-Supp_Table_4.xlsx-GSEA_Genesets_Analyzed-Unnamed_339
Caption: to annotate differentially enriched biological pathways (Fig. 2b, c, Extended Data Fig. 4, and **Supplementary Table 4a–f**)
Genes (117): AATF, ABCB8, ACAN, ACP1, AFF4, AIMP1, AMPH, ANGPTL2, ATP1A1, B4GALT4, BRIX1, BZW2, CDC14A, CDKN3, CFLAR, CHN2, CLOCK, CSRP1, CTAG2, CYB5A, DIS3, DLG1, DNAJB4, DNM1L, DOP1A, DUS1L, EIF2AK3, EIF2B4, EMC2, EML5, ERCC8, ERMP1, FARP1, FDX1, FERMT2, FTH1, FUNDC2, GAN, GATAD2A, GDF11, GIT2, GLIS2, GNA13, GPD2, HHAT, HIPK3, HMOX2, HNMT, INSIG1, IVNS1ABP, JAK2, KIF18A, LGALS3BP, LRRC20, MAP1A, MECP2, MED6, MRPL12, MRPS7, MYO10, NAMPT, NLN, NME1, NPM2, NRTN, NUDT21, NUSAP1, OAZ1, PACSIN3, PHTF2, PI4K2B, PLPBP, POU4F1, PPP4C, PRKD3, PSAP, PSRC1, PTPRD, QSOX1, RAB21, RAB2A, RBMS3, RELA, ROPN1L, RXRA, SCAF11, SCG5, SEPHS2, SLC19A1, SLC25A19, SLC2A10, SLC35A4, SMAP1, SNX16, SOX12, SRGAP2, STRN3, STT3A, SV2A, SVIL, TACO1, TAX1BP1, TCAF1, TCEAL4, TGFB3, TMEM243, TRIM24, TRIM35, TTK, TYK2, UBTF, VAMP8, ZBTB17, ZDHHC17, ZMIZ2, ZNF274, ZNF76

Column: NIHMS882515-supplement-Supp_Table_4.xlsx-GSEA_Genesets_Analyzed-Unnamed_340
Caption: to annotate differentially enriched biological pathways (Fig. 2b, c, Extended Data Fig. 4, and **Supplementary Table 4a–f**)
Genes (117): ACSL4, ACTR1A, ACVR2A, ADA, AGO2, AK3, AP2M1, APAF1, ARMC6, B4GALT3, BCL6, BIN1, C5orf34, CACNB4, CANX, CAPG, CCDC137, CDC42BPA, CEBPD, CENPQ, CHD4, CHM, CHRM3, CLEC2D, CNTRL, COQ7, CTH, CTNNBIP1, CTR9, CXCL16, DBF4, DEK, DENND1A, DKK3, DMD, DNMT1, DUSP1, E2F4, ENPP3, FADS3, FAM174C, FANCD2, FARSB, FERRY3, FOS, FRK, FYB1, FZD2, GNS, GOLGA3, GRB14, HIBCH, HSF2, ICAM1, IRF2BPL, KCMF1, LYN, MIF, MRTFB, MTA1, MXRA7, NCOR1, NDUFA10, NDUFAF1, NPM1, NR2F1, NRL, OSGEPL1, PARD6B, PAX6, PDE4B, PDLIM1, PDP2, PEX14, PIGW, PIK3IP1, PIMREG, PMP22, PPDPF, PPFIA1, PRKAG2, RALGAPB, RBM8A, RNF139, RPA1, RPL35, RPS11, RUVBL1, SAP30, SCCPDH, SETX, SHMT1, SLC25A11, SLC44A1, SLC9A1, SON, SQSTM1, SRSF11, STN1, STYXL1, SUGP2, SUPT7L, TAF1, TBK1, TCN1, THBS1, TIMM8B, TMEM131L, TNFRSF10B, TNFRSF1A, TNFSF10, TOP2B, TRIB1, UBN1, YAF2, YKT6, ZNF133

Column: NIHMS882515-supplement-Supp_Table_4.xlsx-GSEA_Genesets_Analyzed-Unnamed_341
Caption: to annotate differentially enriched biological pathways (Fig. 2b, c, Extended Data Fig. 4, and **Supplementary Table 4a–f**)
Genes (119): ACYP1, ALS2, ANK3, ATP5ME, ATP5MF, B2M, B4GALT2, BANF1, BCL6, BCOR, BLTP2, CALD1, CARD8, CCDC106, CEP76, CHCHD4, CHML, CLASP1, COXFA4, CSNK1A1, DBN1, DDIT3, DDR1, DDR2, DENND1B, DOCK5, EGFLAM, EIF3J, EIF4E2, ELP4, ENDOG, ERCC5, ETV6, EXOSC10, F3, FAM114A1, FANCG, FASTKD2, FBLN1, FEZ2, FGF13, FLRT3, FLVCR2, FUS, FZD5, GATB, GPR19, H3-3B, HAGH, HIPK2, HMGN2, IER5, IFIT2, ITPRID2, KIFAP3, KLHL7, LAYN, LDLRAD3, LHFPL6, LUZP1, MAGED1, MAOA, MAP4K4, MAPK8IP1, MDM2, MED7, MLF1, MPI, MPP7, MRPL15, NCOR2, NEDD9, NFAT5, NRIP1, PATZ1, PCTP, PGD, PGM2, PHF21A, PIAS1, PIGO, PLD3, PRKCZ, PRPF31, PRPF4, PTPRZ1, RAB7A, RACGAP1, RBCK1, RDH10, RELL1, RIC8A, RILP, RIOK1, ROBO1, ROBO3, RTN4, SALL4, SIK3, SLC16A13, SLC7A6, SNRPG, SNTB2, SOCS4, SORBS1, SSNA1, TBC1D8, TMEM50A, TMT1A, TNFSF12, TOMM40, TPRKB, TRIM2, TRIP12, TRMT10A, ZDHHC13, ZNF367, ZNF544, ZSWIM7

Column: NIHMS882515-supplement-Supp_Table_4.xlsx-GSEA_Genesets_Analyzed-Unnamed_342
Caption: to annotate differentially enriched biological pathways (Fig. 2b, c, Extended Data Fig. 4, and **Supplementary Table 4a–f**)
Genes (119): AATF, ACSL1, ACVR2B, ACY1, ADARB1, ADNP2, AGA, AMOT, ANKRD46, ATP7B, ATP8B2, BPTF, CAPRIN1, CASP2, CASP9, CC2D1A, CCDC137, CHAF1B, CHMP1A, CHST11, CLASP2, CLK2, CLTC, COPS3, COQ3, CPSF6, CYP26B1, DGCR2, DNAJC22, DOCK1, DPP7, DYNLL1, ELP3, EPHA2, ERAP1, ERCC6, ERCC8, ETV5, FBXW2, FEZ1, FMNL2, FTSJ1, FZD3, GORAB, GPAA1, GSTM1, HDAC4, HERC1, HMGN4, HOGA1, HOXD3, HTT, IFT46, IGF2BP2, INTS9, IQGAP1, IRF7, ITGA2, ITGA4, ITGB5, KTN1, LPCAT2, LPIN2, LTA4H, MAN1A2, MANF, MAP3K10, MBIP, MDM4, MPZL1, MRPL9, MRPS30, MYH10, N4BP2L2, NOLC1, NUDT14, OSBPL6, OTUB2, PA2G4, PBX1, PDCD4, PIR, POLR3A, PPP4R3B, PRUNE2, PSMB5, PTK2B, RANBP1, RNF10, RPN1, RPS6KA1, SHMT2, SLC16A1, SLC16A6, SLC35A1, SLC66A1, SMAD3, SMOC2, SNX13, SPTLC2, SRA1, SRP14, SUCLG2, SUMO1, TANGO2, TMPO, TNFSF13, TOP1, TP53I11, TRIM2, TRIM27, TRIM46, TRMT2B, TSPAN12, UBE3C, ULK2, USP22, VPS13B, ZSWIM1

Column: NIHMS882515-supplement-Supp_Table_4.xlsx-GSEA_Genesets_Analyzed-Unnamed_343
Caption: to annotate differentially enriched biological pathways (Fig. 2b, c, Extended Data Fig. 4, and **Supplementary Table 4a–f**)
Genes (114): ACAA2, ACAT2, AEBP1, AKT1S1, AMOTL1, AP1AR, AP2B1, AP3M1, APOC2, ARID5B, ARL5A, ARPP19, ATF4, ATP1A1, ATXN1, BAZ2B, CDC23, CEBPG, CHD4, CHST12, CLDN12, CNN3, CNOT7, CRKL, CRYAB, CUX1, DPF2, DPM1, EGLN3, EIF3L, EIF4G2, EIF5A2, ELP2, EOGT, ERCC3, ERCC5, EXOG, EXOSC2, FBXL6, FEZ1, FSCN1, GAS2L1, GCDH, GSR, H4C16, HADHB, HMGCL, HNRNPAB, IQCK, ISG20, ITPR1, ITPR2, LAMB2, LGR4, LHX2, LLGL1, M6PR, MAL, MALT1, MARCKSL1, MDN1, MED1, MLH1, NDUFS4, NOG, NOP53, PAK1IP1, PARL, PBX3, PDS5B, PIK3C2A, PKP2, PMAIP1, PRIMPOL, PRRC2A, PSAP, PSMA1, PTPN14, PTPRZ1, QSOX1, RADX, RECQL, RHOQ, RIOK2, RPS14, RWDD1, RXRA, SET, SLC12A2, SLC25A3, SNRPF, SNX13, SNX16, SRCAP, SRGN, SSX2IP, STAU2, SZRD1, TBX2, TCF3, TFB2M, TGS1, TIMCC, TLN1, TNFRSF1A, TNFSF13B, TOMM34, TRIB2, TTK, UBE2B, WRN, ZBTB26, ZMIZ2, ZNF823

Column: NIHMS882515-supplement-Supp_Table_4.xlsx-GSEA_Genesets_Analyzed-Unnamed_344
Caption: to annotate differentially enriched biological pathways (Fig. 2b, c, Extended Data Fig. 4, and **Supplementary Table 4a–f**)
Genes (117): ADCY9, ADGRL3, APBB2, APEX1, APPBP2, ARIH1, ATP6V1B2, ATP6V1E1, ATRNL1, AUH, BAALC, BCL11A, BCL2, BID, BTBD2, CCN1, CDC16, CEBPD, CKAP5, COBLL1, COL6A2, COMMD10, CREB3L2, CSF1, DAP, DCAF10, DCTN5, DLAT, DNAJC1, DPM2, ECT2, ENPP2, ERGIC1, FAM168B, FBXO10, FBXO4, FZD2, GCC2, GFPT2, GNL3, GTSF1, HCLS1, HIPK3, INTS6, KIF3B, LGR5, LIG3, LIN37, LMAN1, LONP1, MACF1, MAGT1, MAK16, MAP3K13, MDM2, MEX3B, MICOS10, MRPL38, MTHFD2, NCOR1, NDUFB6, NOP2, NPAS2, OTUD4, PDCD4, PDS5B, PKM, PLEKHG4, PNRC1, POSTN, PPP1CB, PRDM4, PRDX2, PSMB2, PTDSS1, RAB28, RAD52, RBM8A, RHBDL3, RHOC, RNF208, RNPS1, RRAGC, RRS1, SAFB2, SEPHS1, SHROOM1, SLC35B4, SLC35E1, SLK, SMARCA2, SNRNP200, SNTB2, SP100, SPTAN1, STAG2, TAOK3, TBX2, TFAP4, TFPT, TGDS, TLR6, TNFSF13B, TNFSF9, TRAF4, TRIB1, TRIR, TRMT5, TRPM2, UBB, UGP2, UQCRC2, WRN, ZBTB14, ZBTB39, ZNF418, ZNF91

Column: NIHMS882515-supplement-Supp_Table_4.xlsx-GSEA_Genesets_Analyzed-Unnamed_345
Caption: to annotate differentially enriched biological pathways (Fig. 2b, c, Extended Data Fig. 4, and **Supplementary Table 4a–f**)
Genes (113): ABCC1, ABCE1, ADIPOR2, AGAP1, AKR7A3, ALDH3A1, ANKRD9, ARHGAP1, ARID4A, ASAP1, ATP11A, ATP2C1, ATP5F1A, ATP5PO, ATP6V1A, AVPI1, BIRC5, BRCA1, C1QTNF1, C6orf62, CALML4, CCNA2, CDKN1A, CDV3, CUL3, DBF4B, DHRS7, DMPK, DUSP1, DUSP16, EIF4G3, ERCC4, ERCC6, ESD, FEM1B, FKBP5, FRMD4A, FXYD5, FZD5, GAD1, GJA1, GLRX2, GNG11, GNL3, GTF2H2, H3C4, HACD3, HCLS1, KCNJ3, LANCL2, LDB1, LPL, LYAR, LYN, MAGEB2, MAN2C1, MCM6, MCPH1, MDM4, MED1, MED24, MEPCE, MGAT5, MKNK2, MOSPD1, MPP7, MTHFD2, MZF1, NCAPH, NDUFA1, NOTCH1, NR1H3, ORAI3, PAX8, PEG10, PEX5, PIF1, PLOD1, POLG, PPM1G, PRKD3, QNG1, R3HDM2, RALGPS2, RASA1, RBM14, RBM4, RBPMS, RNF144B, SAMHD1, SCFD1, SEC23IP, SEC61A1, SHROOM4, SIM2, SKP2, SLC38A7, SPHK1, SUPT3H, TBC1D15, TBX2, TFG, TMSB10, UBE2A, USP24, VEGFA, VTI1B, WDR45, YPEL5, ZCCHC14, ZNF765, ZRANB2, ZWINT

Column: NIHMS882515-supplement-Supp_Table_4.xlsx-GSEA_Genesets_Analyzed-Unnamed_346
Caption: to annotate differentially enriched biological pathways (Fig. 2b, c, Extended Data Fig. 4, and **Supplementary Table 4a–f**)
Genes (117): ABCC5, ACAN, ADRB2, AFF4, AGFG2, AHR, AIDA, AK3, APBB1, ARFGAP3, ASH2L, AVPI1, B9D1, BAK1, BAMBI, BBC3, BET1L, BIRC3, BRCA2, CCNB1, CCND3, CCNG2, COL24A1, COQ2, CRTAP, CSGALNACT1, CTSC, CTSV, CUL2, CUL5, CUX1, DERA, DMXL1, DNASE2, DNM3, EGR2, EIF2B2, EIF2B4, EIF4G1, ERCC1, ERCC8, FHL2, FIG4, FKBP1A, FRK, GATAD2A, GLIS3, GLRX, GMNN, GRPEL2, HEG1, IDH1, ILF3, ITPKC, ITPR1, JARID2, KRIT1, LUC7L3, MATN2, MCM2, MCOLN3, MELK, MMACHC, MMGT1, MTSS1, MYO6, NAV3, NDC1, NDUFAF2, NFIX, NID1, NKX6-1, NRP1, NUDT21, ORC1, ORC2, PDK4, PEX19, PHB2, PI4KB, PLP2, PLSCR1, PMPCA, POLB, POLR2L, PORCN, PPP1R14C, PPTC7, PTPN14, RBPMS, REV3L, RPA1, RPL27A, RPL36AL, RPL4, RRP1, SCPEP1, SET, SHMT2, SLC30A7, SLC66A3, SLC7A1, SOX12, SPTLC1, STAT1, STEAP1, TMEM9B, TRMT10C, TUBB2B, UCN, VEGFB, WDR33, WDR76, XPR1, ZFC3H1, ZNF22, ZNF410

Column: NIHMS882515-supplement-Supp_Table_4.xlsx-GSEA_Genesets_Analyzed-Unnamed_347
Caption: to annotate differentially enriched biological pathways (Fig. 2b, c, Extended Data Fig. 4, and **Supplementary Table 4a–f**)
Genes (115): ABHD13, ABHD17C, ACADSB, ACAT2, ANXA6, ARF1, B4GALT7, BIRC2, BTRC, C1D, CAPRIN1, CASP8AP2, CDKN2D, CENPC, CHCHD6, CHRM3, CIRSR, CLINT1, COL9A2, CPT2, CSRP1, CUL1, CYCS, DCAF8, DHX36, DNAAF9, DRAM2, EFNA3, EHF, EIF2B3, EIF4A1, ERCC2, EVL, FAT1, FBXO3, G3BP1, GABARAP, GABBR1, GALNT7, GDE1, GSPT1, HCFC1, HMGN1, HMGN4, ILF3, INTS9, ISOC2, LPGAT1, LSR, MAP3K3, MAP7D2, MBOAT2, MESP1, MFHAS1, MMP2, MRPS16, MTPAP, MYO6, N4BP2L2, NBPF10, NKAIN1, NLK, OAT, OPN3, OSR2, PEF1, PEX14, PIGO, PIK3R1, PLIN5, PLSCR3, PNO1, POLR2K, PPP2R1A, PRKCZ, PRSS23, PSMA7, PTP4A2, RBBP8, RECQL4, RHOT1, RHOV, RIF1, RPGR, RPGRIP1L, RRP1, SCAF11, SEMA7A, SFXN2, SHC1, SLC35A3, SLC44A1, SOS2, SRD5A3, SREK1IP1, SRPK2, STK16, STPG1, TBC1D30, TERF1, TMED4, TMEM164, TMEM47, TP53RK, TRAF5, UBN1, UMPS, USP47, WNT3, ZBTB14, ZNF124, ZNF177, ZNF260, ZNF317, ZYG11B

Column: NIHMS882515-supplement-Supp_Table_4.xlsx-GSEA_Genesets_Analyzed-Unnamed_348
Caption: to annotate differentially enriched biological pathways (Fig. 2b, c, Extended Data Fig. 4, and **Supplementary Table 4a–f**)
Genes (118): AATF, ACADVL, ACO2, ACTR6, ADCY9, ADD1, AFF1, ANXA7, APBA3, APC, ARHGAP5, BACH1, BBC3, BIRC6, BMAL1, BRSK1, CCND3, CCNI, CDK11A, CDK16, CDKN1A, CEMIP2, CENPP, CHAC2, CHN1, CHST7, COG3, CTCF, CTNNB1, CYFIP2, DHCR24, DIS3L, ECHDC2, EFR3B, EHF, EIF2B2, EIF2B4, EIF3M, ELAVL1, EPN1, EPS8L2, ERCC3, ERP29, FHL1, FOXC1, FZD1, GLIS3, GNAS, GTF2H1, GTF3C2, H3C4, HCFC2, HNRNPAB, HOMER3, HPRT1, HSPA5, IFI35, IGF2R, KIF20A, LPCAT3, LYST, MAEA, MAN2A1, MAP3K2, MAPK8IP3, MED12, METTL4, MIS18BP1, MRPL35, MYC, NAPG, NIPSNAP2, NKD1, NRIP1, NUDT7, NUP35, OS9, P4HA1, PAPOLG, PCGF5, PCLAF, PDXP, PLPP1, PPIL2, PPT1, PRPSAP1, PTMS, RHOC, RITA1, RRP9, SCHIP1, SGTB, SHMT1, SLC35A3, SPON2, SPRED2, SPRING1, SPSB2, SRP9, STYXL1, TAOK3, TAP2, TFRC, TMEM33, TMEM71, TRIB2, TUFM, VAMP4, VPS13B, WDR75, XRCC4, YWHAH, ZBTB34, ZCCHC14, ZDHHC14, ZFP91, ZNF736, ZNF846

Column: NIHMS882515-supplement-Supp_Table_4.xlsx-GSEA_Genesets_Analyzed-Unnamed_349
Caption: to annotate differentially enriched biological pathways (Fig. 2b, c, Extended Data Fig. 4, and **Supplementary Table 4a–f**)
Genes (111): AAGAB, ABCC1, ADGRB2, AGK, AK1, ANTXR1, AP2S1, ARNT2, ARPC3, ATF3, ATG2B, BCKDHB, BCL6, BIRC5, BMAL1, BPTF, CANX, CD109, CHEK2, CHRM1, CLTA, COG7, DGAT2, E2F6, EDF1, EIF2B5, EZH2, FAM111A, FAT1, FBXO6, FUS, G3BP1, GEMIN6, GSAP, H2BC11, HBE1, HCCS, HIBCH, HOXD9, ILF2, ING4, IRS2, KCTD2, KCTD9, KLF9, LAMC1, LAMP2, LRRC8C, LYPLA1, MAP3K2, MRPL20, MSH6, MT2A, NAMPT, NBN, NCBP1, NDUFA11, NFE2L1, NFIX, NMT2, ORAI1, PCSK6, PDE4B, PGRMC1, PLXNC1, POLB, POLG, POLR2C, POLR3H, PRKACB, PSMB10, PTPRF, RDX, RFWD3, RHOT1, RHOT2, RIT1, RNF111, RNF38, RRP1, RRP9, SATB1, SCMH1, SH3BGR, SLC2A6, SLC41A2, STARD4, STAT1, SUFU, TACC1, TBKBP1, TCEAL1, TCEAL8, TCF7L2, TGFB2, TLR2, TMEM163, TMEM201, TMPO, TNFRSF12A, TNIP1, TP53I3, TRAK1, TRAT1, TRIB1, TXNIP, TXNRD2, UPP1, VCP, ZHX2, ZNF480

Column: NIHMS882515-supplement-Supp_Table_4.xlsx-GSEA_Genesets_Analyzed-Unnamed_350
Caption: to annotate differentially enriched biological pathways (Fig. 2b, c, Extended Data Fig. 4, and **Supplementary Table 4a–f**)
Genes (109): ABCC5, ACIN1, ARCN1, ARHGEF1, ATMIN, ATP6V0E2, BTN3A2, C17orf100, CCNE1, CCT3, CDC7, CDK11B, CDK12, CHST6, CNOT6L, COTL1, CPEB1, CRABP2, CSPG4, CYFIP1, CYP27B1, DBP, DERA, DFFB, EFNA4, EFNB3, EIF2S2, ELL2, ENPP2, ERBIN, ERMAP, FBL, GALE, GEMIN7, GM2A, GMPS, GPR17, HNRNPA2B1, HSPA1B, HUS1, IER2, IGSF3, ILF3, INPP1, JUP, KANK1, LIG3, LITAF, LLPH, LOX, LOXL2, MADD, MAP2, MAP3K13, MAPK12, MEGF9, MRPL12, MRPL15, MRPL19, MRPL42, MSH3, MSRB2, MTHFD1, N4BP2, NDRG1, NIPSNAP3A, NXT1, ODF2L, OTUD4, OXR1, PAFAH2, PAM, PBX1, PDGFD, PDPK1, PFDN5, PIK3R3, PRELID1, QSOX1, RABL6, RASA2, RHOT2, RNF19A, RPL27A, SAMD1, SAP30L, SEC14L2, SFRP2, SIVA1, SNRNP70, SOX4, STARD4, SUMO1, SUPT3H, TCF7L2, TERF1, THBS1, TNFAIP8, TNRC6A, TOR3A, TWF2, UBE2N, UGP2, VTA1, WDR75, YAF2, ZFAND5, ZMIZ2, ZNF704

Column: NIHMS882515-supplement-Supp_Table_4.xlsx-GSEA_Genesets_Analyzed-Unnamed_351
Caption: to annotate differentially enriched biological pathways (Fig. 2b, c, Extended Data Fig. 4, and **Supplementary Table 4a–f**)
Genes (110): ABI2, ACTR3, ACVR1, ADGRL3, ANGPTL2, APBB2, APPBP2, ASPH, ATP8A1, B3GNT5, BCAN, BEX4, CAMSAP2, CAP1, CCNH, CD81, CDK18, CENPM, CENPV, CYB5B, DCAF10, DHX40, DNA2, DNAJB6, DUSP1, DYNLL2, EEF1E1, EMC8, ETFDH, EXOSC10, EXT1, FBXL14, FOXO1, FUBP3, FZD5, GALNT12, GCH1, GEMIN4, GGT1, GNPNAT1, GOT1, GPI, GTF2IRD1, GTF3A, HCFC2, HMGB1, HSPA2, HSPB1, ICA1, IKBKG, ING2, ITGA4, ITSN2, KLF9, LARS2, LHFPL6, MAPK1, MCFD2, MDGA2, MDM2, METTL9, MPC2, MRPL12, MSH2, NCK1, NEU1, NSMAF, OPN3, ORMDL3, OXA1L, PAM, PDCD4, PDCD5, PIEZO1, POLDIP2, PPP1R15A, PRDM2, PSAP, PTCH1, RPL5, SCG5, SEC62, SELENOK, SERGEF, SLC25A15, SLC38A3, SLC39A14, SMC1A, SPECC1L, SPRED1, SQSTM1, SSR2, STAT3, SUCLA2, SUZ12, TAGLN, TAPBP, TGIF2, TIMM44, TLR3, TMCC2, TNFAIP1, TNFRSF1A, TRAPPC2, UBE3A, USP19, VASH2, XIAP, ZBTB12, ZNF260

Column: NIHMS882515-supplement-Supp_Table_4.xlsx-GSEA_Genesets_Analyzed-Unnamed_352
Caption: to annotate differentially enriched biological pathways (Fig. 2b, c, Extended Data Fig. 4, and **Supplementary Table 4a–f**)
Genes (110): ACTN4, ADCY8, ALDOA, APH1A, ARF5, ASXL1, B4GALNT1, BCL2, BCL6, BIRC3, CD74, CFLAR, CHAC1, CHN2, CMSS1, COX6A1, CSPG5, CTDSP2, CTNNB1, CXADR, DCBLD2, DCLRE1A, DDX39B, DHPS, DNAJB6, DPYD, ECSIT, FASN, FGFBP3, FHL2, FKBP8, FOLH1, FOXO3, GABRA2, GEMIN5, GPD2, GSTZ1, HCFC2, HSPA4L, IDS, IFITM1, ILF2, JUNB, KIF23, LAMC1, LAPTM4A, LRIG1, LRRC58, MAEA, MAGT1, MAP3K3, MDM2, MDM4, METTL2B, MRM1, MRPL4, MRPS14, MRPS18C, MYO6, NDUFA6, NECTIN3, NFKBIA, NME7, NPAS2, PAG1, PDCD6, PDPK1, PDS5B, PKMYT1, POGZ, PPP1R11, PPP4R2, PPP4R3A, PRPF6, PSMB9, PTPA, PTPRD, RBMXL1, RER1, RND1, RPAIN, RPL14, RPS20, RRM2, RTCA, RYK, SCAF8, SCD5, SET, SIPA1, SLC25A15, SLC25A30, SLC35B3, SLC40A1, SNX1, STK39, TAF2, TENT5A, TIFA, TLN1, TMEM87B, TNFSF10, TOMM20, TOMM34, TRIM32, TRIP13, TTC13, UBAP2L, UBC, UHMK1
